Paper: PMC12710123
Source: Rummagene, which extracts columns of genes from supplementary tables. Genes are given as human symbols even where the study used another organism, and not in the table's order.

Column: BJH-207-2391-s003.xlsx-Table_S4-Table_S4_Univariate_Cox_Regression_Analysis_Identifying_336_Genes_with_Significant_Prognostic_Relevance
Genes (336): CSNK1G3 YIF1B TXNDC17 DTYMK RCC2 ABCB10 NDUFS2 CHCHD2 CCDC124 MOB3C CCT2 UBE2D1 TMPO PSMG2 ZNF195 MRPS7 NOC2L TUBB PUF60 JAK2 RNF115 TOMM40 ABT1 CBX5 MRPS35 GPATCH4 YWHAH TMEM43 MRPL55 POT1 VMA21 DCLRE1B AIMP2 NVL INCENP RPS6KA4 WDR53 HDGF TUBA1B AIFM2 HNRNPU MTHFD1 SPRTN SRPK2 VPS4B TOPBP1 MPC2 CIAPIN1 ALYREF DESI2 NSDHL USP14 PIKFYVE TSLIG3B GLRX3 ENY2 FLVCR1 TIGD2 SUZ12 CENPO PSMA4 CCDC43 DAP3 MRPL13 ORMDL2 MRPL22 PSMD4 TAF5L FAM50A UBQLN4 CDCA4 MSN AGK TADA1 CORO1A LPCAT1 FH RAN SLC52A2 DUSP12 MSH6 NDUFS5 MTX1 DCAF15 EFTUD2 DNMT1 DYNC1LI1 ARPC5 CSE1L SH3BGRL3 ATP6V1H CKAP5 SSBP1 ARHGAP19 NUP153 HNRNPH2 SMC2 MCM5 SRP9 MIMS1 DNAJC9 FLAD1 PBDC1 RLIG1 DTNBP1 GAR1 TBC1D31 NUP155 DKC1 MRPS23 SNRPD1 MRTO4 GUK1 FDPS PFDN4 NAA15 SNRNP40 CBX3 TPRKB PSMC5 PMF1 BRIX1 USP37 GNPAT SUV39H1 DDX49 RFC2 MTBP CCT3 SNRPF HTATSF1 DDHD2 ATIC ELK1 AIFM1 LBR AP1S1 PRIM2 MRGBP XRCC5 SNRPB FRG1 TTC13 HPRT1 CCDC137 KIAA1191 CCDC51 POLR1C JOSD1 DEDD HNRNPAB FKBP1A CDC42 RAE1 MRPL39 NUTF2 RNF24 EXOSC9 PPP2R5A UTP15 SCNM1 BCAP31 TIMM17A PLEC PSMB3 VBP1 TIMM8A URB2 TMEM183A ANAPC11 TBCB LCLAT1 NCAPD3 RNPEP CCT4 PRKDC RAD23B NUDCD1 PFDN6 AGPS TUBA1C COIL RUSC1 DDX52 ATP6AP2 DONSON APEX2 UMPS LSM3 HAUS1 SNAPIN VPS25 DNAJC8 NSUN3 CDC42SE1 SAE1 BRCC3 POP1 MRPL9 AKNA TOMM40L SLX4 TAF2 BAK1 HEATR1 XPO1 RPS6KA1 ILF2 DNTTIP2 ELK4 POLD3 ADSL PSMB2 RPL26L1 RABIF TRMT10C EMC1 IPO9 COX6C WDR43 C8orf76 GCLM HSD17B10 POLA1 GLRX2 RFC5 SNRPC LYPLA1 RAD21 PSMD12 YTHDF3 RAD18 PSMD1 NRM G6PD DCAF13 NACC1 TPM3 VTI1A SUMO1 NUCLEOLIN TIPRL NDC1 SNRPG ENO1 SUV39H2 PFN1 PA2G4 HMGXB4 HDAC2 TAF1B BZW1 ARPC2 UBE2V2 SDHC ACBD6 OXCT1 CARHSP1 TSN ZC3H15 NUP133 MRPL47 CD58 POP7 CCT5 SF3B6 EBP CNIH4 FARP2 GNAI3 PRCC SIPA1L3 HMGN2 PPARA UTP23 LMNB2 CEP85 GLUD1 ESF1 RP2 ACAT2 PTEN FARSB PSMC2 TDRKH CSTF2 FIP1L1 CENPL POLD1 INTS7 EIF2S1 DHX9 COPS3 MCM3 RANBP1 SOD1 BCCIP RMI1 MIIP AAR2 RBM8A TRIAP1 LASP1 NSL1 TRIM11 BLOC1S1 MAPRE1 POMP MAPK6 PFDN2 PSMB4 HNRNPR GTPBP4 SF3B4 PES1 NUP85 TXNL1 TOR1AIP2 C8orf33 GTF2H3 USP32 TARS2 CEP78 STAU2 NUP107 POLE4 DARS2 SLBP FASN HMGB2 PSMA3 NAA10 ERI1 PDCD10 PSMD11 POLR2B
